Source: Rummagene, which extracts columns of genes from supplementary tables. Genes are given as human symbols even where the study used another organism, and not in the table's order.

Genes (12): C6, C7, CYP11B1, DAB2, FAM135B, GDNF, GML, GPR20, KCNK9, LYNX1, OSMR, PLCXD3
Column: 12864_2014_Article_6834.pdf-2-CYP11B1

Genes (133): ABCG2, AGO2, ALG14, ARL15, ATP1A1, ATP1A3, BCKDHB, C6, C7, C9, CACNA1B, CACNG2, CBR3, CD2, CDC14A, CEL, CHRAC1, COL22A1, CPM, CPSF1, CSF2RB, CYP11B1, DAB2, DAZL, DDAH1, DGAT1, DIP2A, DOP1B, DPH5, EEF1D, EGFL7, EGFLAM, EHMT1, EPPK1, ETS2, FAM135B, FGD6, FRAS1, FSIP2, FYB1, GADL1, GDNF, GFI1B, GFUS, GGTA1, GHR, GLT6D1, GML, GPAA1, GPIHBP1, GPR20, GPT, GRIK5, GRINA, GTF3C5, HAL, HSF1, IFT27, IGSF3, INPP5B, ITPR2, KCNK9, KCNT1, KHDRBS3, LAMC3, LCN9, LEPR, LMBRD1, LTA4H, LY6D, LY6H, LYNX1, MAF1, MANBA, MAP3K5, MAPK15, MON2, MROH1, NAPRT, NCF4, NDUFV3, NFIB, NIPBL, NMNAT1, NOTCH1, NUP214, OPLAH, OSMR, PARP10, PARP8, PDE7B, PDE9A, PDHA2, PIGY, PIK3R4, PKD2, PLCXD3, PLEKHA1, PPP1R16A, PRLHR, PTGFRN, PTK2, PTPRD, PTRH1, PUF60, PYCR3, RFTN1, RHPN1, RICTOR, RPL8, SACK1H, SETMAR, SH3GLB1, SIDT1, SLC28A3, SLC30A7, SLC9A2, SLURP1, SPATC1, SPP1, STXBP1, TRAPPC9, TTLL7, VPS28, ZC3H3, ZFTRAF1, ZNF264, ZNF34, ZNF623, ZNF696, ZNF7, ZNF71, ZNF805
Column: 12864_2014_6834_MOESM1_ESM.doc-4-gene
Caption: The targeted resequencing of DNA of 60 bulls (in **1**)  Additional file 1: Table S1: Yield of the next generation sequencing in 10 libraries. Table S2. Number of high-quality SNPs in 10 libraries. Table S3. Novel and known SNPs in the 10 libraries. Table S4. SNPs detected in NOTCH1, PDE9A and GHR by Sanger sequencing. Table S5. List of 200 SNPs selected for association analysis. Table S6. SNPs significantly associated with milk production traits in the Sequenom genotyped population. Table S7. SNPs significantly associated with milk production traits in the combined population (Sequenom genotyped + imputed population). Table S8. Relative expression of the 20 significant genes in mammary gland. Table S9. Primers designed for Sanger sequencing of NOTCH1, PDE9A and GHR. Table S10. Distribution of daughters in 30 sire families for association analysis. Table S11. Primers for real time RT-PCR of 20 significant genes. Table S12. LD levels (r 2) between SNPs on BTA14 and the DGAT1 SNP (C199) and P values of association analysis for fat percentage using models without and with C199 fixed. (DOC 714 KB)

Genes (17): AGO2, CPSF1, DGAT1, EEF1D, GHR, GPIHBP1, GPT, HSF1, MROH1, NIPBL, PTK2, RPL8, SACK1H, TRAPPC9, VPS28, ZC3H3, ZFTRAF1
Column: 12864_2014_6834_MOESM1_ESM.doc-7-Gene; 12864_2014_6834_MOESM1_ESM.doc-10-Gene

Paper: PMC4377845
